Paper: PMC12525115
Gene lists read by software from the paper's tables and supplementary files (Rummagene). Names were converted to human gene symbols, whatever the organism studied; row order is not kept.

Column: ijms-26-09623.nxml-Table_1-NLRs
Genes (10): CIITA, NAIP, NLRC5, NLRP1, NLRP10, NLRP2, NLRP3, NLRX1, NOD1, NOD2
